Paper: PMC13581598 (part 12 of 15)
Gene lists read by software from the paper's tables and supplementary files (Rummagene). Names were converted to human gene symbols, whatever the organism studied; row order is not kept.

Column: 41586_2026_10877_MOESM15_ESM.xlsx-18mo_-_APM-Unnamed_30
Genes (643): AAK1, ABCA3, ABR, ABRACL, ACBD6, ACOT7, ACYP2, ADAM23, ADARB2, ADCYAP1, ADGRL3, ADGRV1, AEBP2, AFDN, AFF3, AGAP1, AGBL4, AGTPBP1, AHI1, AK5, AKAP9, AKT3, ALCAM, ALDH1A2, ALK, ANK2, ANK3, ANKRD12, ANKS1B, AOPEP, AP1S1, AP2M1, APBA1, APBA2, APBB2, ARFGEF3, ARG2, ARHGAP26, ARHGAP44, ARHGDIG, ARID1B, ARL2, ARL4C, ARPC5, ARPC5L, ARPP21, ASIC2, ASTN2, ATCAY, ATL1, ATP1A3, ATP1B1, ATP2B1, ATP2B2, ATP5MC1, ATP6V0A1, ATP6V0B, ATP6V0C, ATP6V0E2, ATP6V1A, ATP6V1B2, ATP6V1F, ATP6V1G2, ATP8A2, ATP9A, ATRNL1, ATRX, ATXN10, AUH, AUTS2, BACH2, BAG1, BASP1, BBLN, BBS9, BCL11A, BCL11B, BDNF, BEX1, BEX2, BEX5, BMERB1, BSCL2, C1orf21, CACNA1A, CACNA1B, CACNA1C, CACNA1E, CACNA2D3, CACNB4, CADM2, CADPS, CALCRL, CALM1, CALM3, CALN1, CALY, CAMK2B, CAMK2D, CAMK2N1, CAMK2N2, CCDC6, CCNI, CCNY, CCSER1, CD47, CDC42, CDH13, CDH18, CDK14, CDKN2D, CELF1, CELF2, CELF4, CELF5, CEP170, CITED1, CLASP2, CLMP, CLTB, CMIP, CMSS1, CNR1, CNTN1, CNTN4, CNTNAP2, COG5, COP1, COX5A, COX7A2, CPEB3, CREG2, CRMP1, CSMD1, CSMD2, CSMD3, CSRNP3, CTNND2, CXADR, CYRIA, CYRIB, DAAM1, DAB1, DCC, DCLK1, DDX24, DEF8, DGKI, DIP2C, DLG1, DLG2, DLGAP1, DLGAP2, DLGAP4, DMD, DNAAF9, DNAH14, DNAJC6, DNM1, DNMT3A, DOCK3, DOCK9, DOK6, DPP6, DPYSL2, DSCAM, DSCAML1, DSTN, DTNB, DUSP4, DYNC1H1, DYNC1LI1, EFNA5, EIF4G2, EIF4G3, EIF5, ELAVL3, EML6, ENC1, ENO2, ENOX1, ENSA, ENTREP2, EPHA5, ERC1, ERC2, EVL, EXOC6B, EXT1, EYS, FABP3, FAF1, FAM204A, FBXL17, FBXL2, FBXW7, FER, FGF1, FGF12, FHOD3, FILIP1L, FMN1, FMN2, FMNL2, FNBP1L, FNDC3A, FOXN3, FRMD4A, FRMD5, FRMPD4, FRRS1L, G3BP2, GABBR2, GABRB1, GABRB3, GABRG2, GALNT17, GAP43, GDAP1, GFOD1, GFPT1, GMDS, GNAO1, GNB1, GNB5, GNG2, GNG3, GNG4, GPC5, GPHN, GPR158, GRIA1, GRIA2, GRIK2, GRIN2B, GRIP1, GRM5, GSTA4, GTF2IRD1, GTF3A, GUCY1A2, H1-10, HCFC1R1, HDAC9, HDGFL3, HECTD2, HECTD4, HECW1, HERC1, HINT1, HIVEP3, HK1, HMGB3, HPRT1, HRAS, HS3ST2, HS6ST3, IARS1, IDS, IGSF21, IL1RAPL1, INA, INSR, IP6K2, IQCJ-SCHIP1, IQSEC1, ITFG1, ITGB1BP1, JAKMIP2, JAZF1, JPT1, KALRN, KANSL1, KCNB2, KCNH1, KCNK1, KCNMA1, KCNQ3, KHDRBS2, KHDRBS3, KIAA0408, KIAA1217, KIAA1549L, KIF1B, KIF3A, KIF5A, KIF5C, KIFAP3, KIRREL3, KLC1, KRAS, LARGE1, LARP1, LARP6, LBH, LDLRAD4, LIN7B, LMO3, LMO4, LMO7, LMTK2, LPP, LRP1B, LRRC4C, LRRC7, LRRFIP1, LRRFIP2, LRRTM4, LY6H, MACROD2, MAGI2, MAL2, MAML3, MAP1B, MAP1LC3A, MAP2, MAP2K4, MAP4K4, MAP4K5, MAPK8, MAPRE3, MAPT, MARCHF6, MARK1, MARK4, MDGA2, MDH1, MEAF6, MED13L, MEF2A, MEF2C, MGAT5, MICAL3, MICU3, MLLT11, MMP16, MOSMO, MPC2, MRTFA, MTUS2, MYCBP2, MYO5A, MYT1L, NALF1, NAP1L5, NAPG, NAV3, NBEA, NCAM1, NCOA7, NDRG4, NDUFA12, NDUFB8, NEDD4L, NEFL, NEGR1, NELL2, NETO2, NFASC, NFAT5, NLGN4X, NMNAT2, NNAT, NPAS2, NRCAM, NREP, NRG3, NRIP3, NRN1, NRSN1, NRXN3, NSG1, NSG2, NTRK3, OAZ1, OCIAD2, OLA1, OLFM1, OLFM3, OPCML, OSBP2, OSBPL8, OSTN, OTUD7A, OXCT1, OXR1, PAFAH1B1, PAK1, PAK3, PALM2AKAP2, PAM, PCDH11X, PCDH11Y, PCDH9, PCLO, PCNX2, PCNX4, PCP4, PCSK2, PDE1A, PDE4D, PDE8B, PDXDC1, PFDN2, PGAP1, PGM2L1, PGRMC1, PHACTR1, PI4KA, PKIA, PKIB, PLCB1, PLCL2, PLD3, PLEKHA5, PLXNA2, PLXNA4, PPFIA2, PPM1E, PPP1R13B, PPP1R2, PPP2R2C, PPP3CA, PPP3CB, PREPL, PRICKLE1, PRICKLE2, PRKACB, PRKAG2, PRKAR1A, PRKCB, PRKCE, PRKN, PTK2, PTPRD, PTPRG, PTPRN, PTPRN2, PTPRO, PTPRS, PTPRT, PTS, R3HDM1, R3HDM2, RAB11FIP4, RAB3B, RABEP1, RABGAP1L, RABGEF1, RALYL, RAP1GAP2, RAP1GDS1, RASAL2, RASSF8, RBFOX1, RBFOX2, RBP4, RC3H1, RCN2, RCOR3, REEP1, RERE, RGS7, RIMBP2, RIMS1, RIMS2, ROBO1, ROBO2, RPAIN, RPP21, RPS6KA3, RTN1, RTN4, RUNDC3B, RWDD1, RYR2, SARAF, SATB2, SCAMP5, SCMH1, SCN2A, SCN3B, SCN8A, SCOC, SDK1, SEC11C, SEMA6D, SEPTIN3, SERPINI1, SET, SEZ6L2, SGCZ, SGIP1, SGSM1, SH3BP5, SH3GL2, SH3KBP1, SH3RF3, SHANK2, SHC3, SHISA9, SHTN1, SKIC3, SLC23A2, SLC24A2, SLC25A36, SLC25A4, SLC2A13, SLC35F3, SLC38A2, SLC4A10, SLC8A1, SLCO3A1, SLIT1, SMIM29, SMYD3, SNAP25, SNAP91, SNCA, SNRPN, SNTG1, SNX10, SOBP, SORBS2, SORCS1, SORCS3, SOS1, SOX11, SOX4, SPINT2, SPIRE1, SPOCK1, SPPL3, SPTBN1, SPTBN4, SRGAP3, SRPK2, SRRM4, SSBP2, SSH2, STAU2, STMN1, STMN2, STMN4, STOX2, STRBP, STXBP1, STXBP5, STXBP5L, SUN1, SUPT3H, SV2A, SYN2, SYN3, SYNE1, SYP, SYT1, SYT14, TAGLN3, TANC2, TCEAL2, TCEAL7, TENM3, TERF2IP, THOC7, THY1, TIMP2, TIMP3, TIPRL, TM2D3, TMCC1, TMEFF1, TMEM108, TMEM132B, TMEM132D, TMEM163, TMEM178B, TMEM233, TMOD2, TMSB10, TNKS, TNNT1, TNPO1, TNR, TNRC6C, TOX, TP53BP1, TPM1, TPM3, TPM4, TRAPPC9, TRIM2, TRIM33, TRIO, TRMT9B, TSC22D1, TSPAN13, TSPAN5, TSPAN7, TSPYL2, TSTD1, TTC3, TTC9B, TTLL7, TUBB, TUBB2A, TUBB3, TUSC3, TXN, UBE2B, UBE2E2, UBE2M, UBE3A, UBR3, UCHL1, UCHL3, UNC13A, UNC79, UNC80, USP9Y, VAMP2, VEZT, VGF, VOPP1, VPS13B, VPS13C, VPS13D, VSNL1, WDR7, WNK1, WSB2, XKR4, XKR6, XPR1, YWHAB, YWHAG, YWHAH, YWHAZ, ZC3H15, ZCCHC17, ZNF385D, ZNF580, ZNF804B

Column: 41586_2026_10877_MOESM15_ESM.xlsx-18mo_-_APM-Unnamed_38
Genes (350): ADAMTS6, ADK, AKT3, ALYREF, ANAPC11, ANP32B, ANP32E, APEX1, ARL6IP1, ATAD2, AUTS2, BASP1, BAZ2B, BIRC5, BPTF, BTF3, BTG1, BTG3, C11orf96, C1orf56, CACNA2D1, CACNB2, CALD1, CAMK2N1, CASK, CBX1, CBX3, CCDC167, CCND2, CCNI, CCT5, CCT6A, CDC42SE1, CDH2, CDK1, CDKN3, CEMIP2, CENPF, CENPH, CENPK, CENPU, CENPV, CERS6, CFDP1, CFL1, CHD7, CKAP2, CKAP5, CKS1B, CKS2, CLASP2, CORO1C, CRLF3, CSNK1E, CSRP2, CTNNB1, DAAM1, DACH1, DCX, DCXR, DDX39A, DDX39B, DEK, DENND5B, DIAPH3, DLL3, DPYSL3, DTD1, DTYMK, DUT, ECT2, EEF1B2, EEF1D, EGFR, EGR1, EIF3F, EIF4G2, ENAH, ERH, ESR2, EXOC6, EXOSC8, EZH2, FBXL5, FBXO5, FGD4, FOXN3, FRYL, FUS, GAD2, GAPDH, GAS1, GGH, GLCCI1, GNB1, GRID2, GSTP1, GTF2I, GTSE1, H1-10, H2AX, H2AZ1, H2AZ2, H3-3A, H4C3, HES1, HES5, HMGB1, HMGB2, HMGB3, HMGN1, HMGN2, HMGN3, HNRNPA0, HNRNPA1, HNRNPA3, HNRNPAB, HNRNPC, HNRNPD, HNRNPDL, HNRNPH1, HNRNPH3, HNRNPK, HNRNPM, HNRNPR, HNRNPU, HNRNPUL1, HP1BP3, HSP90AB1, HSP90B1, ILF2, ILF3, INSM1, ITGB8, JPT1, KANSL1, KAT6B, KCNH7, KCNQ2, KHDRBS1, KIF20B, KIRREL3, KNL1, KPNA2, LIMA1, LSM2, LSM3, LSM4, LSM5, LSM7, LSM8, LUC7L3, MACROH2A1, MAD2L1, MAGI3, MAML2, MAP1B, MAP2, MAP4K4, MARCHF3, MARCHF6, MARCKS, MARCKSL1, MAZ, MEST, MKI67, MTSS1, NAP1L1, NASP, NDUFAF6, NEDD4L, NFIA, NNAT, NOL4, NOVA1, NRCAM, NRXN3, NT5DC2, NUCKS1, NUCLEOLIN, NUDCD2, NUDT1, NUSAP1, NXN, ODC1, OLA1, ORC6, PA2G4, PAK3, PBK, PBRM1, PBX1, PCLAF, PEG10, PKIA, PLK2, POU2F1, PPP1R14B, PRC1, PRKDC, PTEN, PTMA, PTMS, PTPRS, PTTG1, RACK1, RAD21, RAN, RANBP1, RBBP4, RBM8A, RBMX, RBPJ, RCN2, RERE, RND3, ROBO1, RPAIN, RPL10, RPL10A, RPL11, RPL12, RPL13, RPL13A, RPL14, RPL18, RPL18A, RPL22, RPL23, RPL24, RPL26, RPL27, RPL28, RPL29, RPL30, RPL31, RPL32, RPL35A, RPL36A, RPL37, RPL37A, RPL39, RPL5, RPL6, RPL7, RPL7A, RPL8, RPLP0, RPLP1, RPLP2, RPS10, RPS11, RPS12, RPS13, RPS15, RPS15A, RPS16, RPS17, RPS18, RPS19, RPS2, RPS20, RPS21, RPS24, RPS25, RPS27, RPS29, RPS3, RPS3A, RPS4X, RPS4Y1, RPS5, RPS6, RPS7, RPS8, RPSA, RTF1, SCARB2, SEC11A, SELENOK, SERBP1, SET, SFPQ, SGO1, SGO2, SKA2, SMARCA4, SMC2, SMC3, SMC4, SMOC1, SNRPB, SNRPB2, SNRPD1, SNRPD2, SNRPE, SNRPF, SNRPG, SOX11, SOX4, SRPK2, SRRM2, SRSF3, SSR2, STMN1, SUMO1, SUMO2, SYN2, SYNE2, TCF12, TCF4, TFDP2, THRAP3, TLE1, TMEM123, TMEM160, TMPO, TMSB10, TMSB15A, TMSB4X, TMTC2, TOP2A, TPGS2, TPM4, TPRKB, TPX2, TRIM13, TRIM24, TTC28, TTC3, TUBA1A, TUBA1B, TUBB, TUBB3, TUBB4B, TYMS, UBA52, UBE2C, UBE2D2, UBE2E3, UBE2S, UBE2T, USP1, XRCC5, YBX1, YWHAE, ZMIZ1, ZNF292, ZNF462, ZNF609

Column: 41586_2026_10877_MOESM15_ESM.xlsx-18mo_-_APM-Unnamed_46
Genes (162): ARMC8, ATP1B3, ATP6V1G1, AUTS2, BASP1, BCAS2, BEX1, BICD1, BNIP3L, BTG1, CACNA2D1, CALM1, CAMK2N1, CBFA2T2, CCNG2, CCNI, CCSAP, CFL1, CHD7, CLASP2, CLSTN2, CMSS1, CORO2B, CRLF3, CRMP1, CSNK2B, CYB5A, DAAM1, DCC, DCX, DLL3, DPYSL3, DUOX1, EBPL, EIF4A2, ELAVL3, ELAVL4, ENAH, ENO2, EPHB2, FSCN1, GABRB3, GADD45G, GNB1, GNG3, GPATCH8, GRB2, GSE1, GSTA4, GTF2I, H1-10, H2AZ1, H3-3A, H3-3B, HDAC9, HECTD4, HNRNPDL, HNRNPH1, HSP90AB1, HTATSF1, IL1RAPL1, INSM1, JPT1, JUND, KALRN, KCNH7, KCNQ3, KHDRBS1, KIF5A, KLHL24, LMO1, LNPK, MACROH2A1, MAP1B, MAP2, MAPK8, MARCHF1, MARCHF6, MARCKS, MARCKSL1, MEIS2, MLLT11, MRPL42, MTSS1, MYO9B, NEDD4L, NFIA, NNAT, NRCAM, NRXN3, NSG2, OGA, PAK3, PAM16, PBX1, PEG10, PFDN2, PKIA, PLCB1, PLK2, PLXNA4, POU2F1, PPM1G, PPP1R14B, PRAG1, PRMT2, PRSS23, PTMA, PTMS, PTPRS, RBMX, RBPJ, RND3, ROBO2, RPL10, RPL24, RPL34, RPL35A, RPL39, RPRD1A, RPS13, RPS21, RPS3, SCARB2, SEZ6L, SEZ6L2, SMOC1, SNAP25, SOX11, SOX4, SRGAP3, SRRM4, SRSF10, SSTR2, STMN1, STMN2, SUMO1, SUMO2, SYNE2, TAFA1, TAGLN3, TCAF1, TCF12, TCF4, TERF2IP, TFDP2, TMSB10, TMSB4X, TRIM13, TRIM2, TTC3, TUBB, TUBB3, TULP4, U2SURP, VAMP2, VPS35, YPEL3, ZMIZ1, ZMYND8, ZNF565, ZNF704

Column: 41586_2026_10877_MOESM15_ESM.xlsx-18mo_-_APM-Unnamed_54
Genes (275): ADAMTS6, ADGRG1, ADGRL3, ARID5B, ARL6IP1, ATF3, BAZ1A, BAZ2B, BBOX1, BCAN, BPTF, BRINP3, BTF3, BTG1, BZW1, C11orf96, CACNA2D1, CADM2, CCDC88A, CDC14B, CDH10, CDH20, CEBPD, CENPV, CHD7, CHD9, CHL1, CPNE8, CSMD1, CTNNA3, DDR1, DDX17, DDX5, DEK, DENND2B, DENND5A, DENND5B, DLG5, DLL1, DLL3, DPP10, DPP6, DSCAM, DSEL, EEF1A1, EEF1D, EEF1G, EEF2, EGFR, EGR1, EIF3E, EIF3F, ELF1, ELL2, ENAH, EPB41L3, EPB41L5, EPN2, ERBB4, ERBIN, ETV1, FAM133B, FAM181A, FHL1, FMNL2, FOS, FRYL, FUS, FXYD6, GLCCI1, GLRX, GNB4, GRID2, GRIK1, GTF2I, H2AZ1, H2AZ2, H3-3A, H3-3B, HES1, HES5, HMGB1, HNRNPA0, HNRNPA1, HNRNPA3, HNRNPAB, HNRNPDL, HNRNPH1, HNRNPM, ID2, ID3, IER2, IGFBP5, ILF2, ITGB8, JAM3, JMJD1C, JPT1, JUN, JUND, KCND2, KDM5B, KIAA1958, KIF1B, KIF2A, LIMA1, LRRC17, LRRC4C, LRRN1, LRRTM3, LUZP2, MAFF, MAML2, MAP2, MAPK10, MARCKS, MARCKSL1, MEIS1, MEST, MTSS1, NACA, NAP1L4, NASP, NCAM2, NCKAP5, NFIB, NFIX, NKAIN3, NLGN4X, NOVA1, NPM1, NR2F1, NRIP1, NUCLEOLIN, OLIG1, PABPC1, PCDH17, PDE4B, PHLPP1, PIK3R1, PLXNA4, PLXNC1, PNRC1, PPP1R14B, PTMA, PTPN13, PTPRS, PTPRZ1, PTTG1IP, RACK1, RBM39, RBMS3, RFX4, RGMA, RHOBTB3, RORB, RPL10, RPL10A, RPL11, RPL12, RPL13, RPL13A, RPL14, RPL17, RPL18, RPL18A, RPL19, RPL21, RPL22, RPL22L1, RPL23, RPL24, RPL26, RPL27A, RPL28, RPL29, RPL3, RPL30, RPL31, RPL32, RPL34, RPL35A, RPL36, RPL36A, RPL37, RPL37A, RPL39, RPL4, RPL5, RPL6, RPL7, RPL7A, RPL8, RPL9, RPLP0, RPLP1, RPLP2, RPS11, RPS12, RPS13, RPS14, RPS15, RPS15A, RPS16, RPS17, RPS18, RPS19, RPS2, RPS20, RPS21, RPS23, RPS24, RPS25, RPS27, RPS27A, RPS28, RPS29, RPS3, RPS3A, RPS4X, RPS4Y1, RPS5, RPS6, RPS7, RPS8, RPS9, RPSA, RYR3, SCD5, SDC3, SEMA5A, SERPINE2, SERTAD1, SET, SFPQ, SKIL, SLC38A2, SMAD1, SMOC1, SNTG1, SOX11, SOX2, SOX4, SOX9, SPON1, SPRED1, SRSF3, SSR2, ST6GAL2, STAG1, STMN1, SYNCRIP, TANC2, TCF12, TCF4, TFDP2, THRAP3, TNIK, TPM4, TPST1, TRIM24, TRIM44, TRIM9, TSPAN12, TUBB, UBE2S, UST, WSB1, YBX1, ZBTB20, ZFAND6, ZFP36L2, ZNF106, ZNF462, ZSWIM6

Column: 41586_2026_10877_MOESM15_ESM.xlsx-18mo_-_APM-Unnamed_62
Genes (470): ACTB, ACTG1, ALKBH7, ANAPC11, ANXA5, AP2S1, APOE, ARL3, ARLN, ARPC3, ATOX1, ATP5F1C, ATP5F1D, ATP5F1E, ATP5IF1, ATP5MC1, ATP5MC2, ATP5MC3, ATP5ME, ATP5MF, ATP5MG, ATP5MJ, ATP5MK, ATP5PB, ATP5PD, ATP5PF, ATP5PO, ATP6V0C, ATP6V0E1, ATP6V1F, ATP6V1G1, ATRAID, AURKAIP1, B2M, BANF1, BBLN, BEX3, BLOC1S1, BLVRB, BNIP3, BOLA3, BRI3, BRK1, BTF3, C12orf57, C18orf32, C19orf53, C1QBP, C1orf122, CA2, CALM1, CALM2, CALM3, CD63, CD81, CD99, CDK2AP1, CFL1, CHCHD10, CHCHD2, CHMP2A, CHMP5, CIAO2B, CIRBP, CKB, CLIC1, CLTA, CLU, COA3, COA4, COMMD6, COPE, COPRS, COPS9, COTL1, COX17, COX20, COX4I1, COX5A, COX5B, COX6A1, COX6B1, COX6C, COX7A2, COX7A2L, COX7B, COX7C, COX8A, COXFA4, CRH, CSNK2B, CST3, CSTB, CUTA, CXCL14, CYCS, CYSTM1, DAD1, DBI, DCTN3, DCXR, DDT, DECR1, DPY30, DRAP1, DSTN, DYNLL1, DYNLRB1, DYNLT1, ECH1, ECHS1, ECI2, EDF1, EEF1A1, EEF1B2, EEF1G, EID1, EIF1, EIF3K, ELOB, ELOC, EMC6, EMP3, ENO1, ERH, ETFB, FABP5, FABP7, FAM162A, FAU, FEZ1, FIS1, FKBP1A, FTH1, FTL, GABARAP, GABARAPL2, GADD45GIP1, GAPDH, GCSH, GHITM, GLO1, GLUL, GNG10, GNG5, GPX4, GSTP1, GTF2A2, GTF2H5, GTF3C6, GUK1, H3-3A, HIGD1A, HIGD2A, HINT1, HMGN2, HMGN3, HNRNPA1, HOPX, HSBP1, HSPB1, HSPD1, HSPE1, IFI27L2, IGFBP2, IGFBP7, ISCU, ITM2C, KRT10, LAMTOR1, LAMTOR4, LAMTOR5, LDHB, LGALS1, LSM3, LSM4, LSM7, LY6H, MDH1, MDK, METRN, MGST3, MICOS10, MIF, MPC1, MRPL20, MRPL41, MRPL51, MRPL57, MRPS21, MRPS6, MSRB2, MT-ATP6, MT-CO1, MT-CO2, MT-CO3, MT-CYB, MT-ND2, MT-ND4, MT1E, MT2A, MT3, MYL12B, MYL6, MYL6B, MZT2B, NACA, NBDY, NDUFA1, NDUFA11, NDUFA12, NDUFA13, NDUFA2, NDUFA3, NDUFA6, NDUFA7, NDUFAB1, NDUFAF8, NDUFB1, NDUFB11, NDUFB2, NDUFB3, NDUFB4, NDUFB5, NDUFB7, NDUFB8, NDUFB9, NDUFC1, NDUFC2, NDUFS3, NDUFS5, NDUFS6, NDUFS8, NDUFV2, NEDD8, NENF, NGRN, NICOL1, NME1, NME2, NME4, NOP10, NPM1, NUTF2, OAZ1, OST4, PARK7, PCBD1, PCSK1N, PDCD6, PEA15, PEBP1, PEG10, PFDN5, PFN1, PFN2, PGAM1, PGK1, PHPT1, PNKD, POLR2J, POLR2K, POLR2L, POMP, PON2, PPDPF, PPIA, PPIB, PPP1R14B, PRDX1, PRDX2, PRDX3, PRDX5, PRDX6, PRELID1, PRXL2A, PSMA2, PSMA7, PSMB1, PSMB5, PSMB6, PSMD8, PTGDS, PTN, RAB13, RAB5C, RABAC1, RAC1, RACK1, RAN, RBX1, RHOA, RHOC, RNASEK, RNF7, ROMO1, RPL10, RPL10A, RPL11, RPL12, RPL13, RPL13A, RPL14, RPL15, RPL17, RPL18, RPL18A, RPL19, RPL21, RPL22, RPL23, RPL23A, RPL24, RPL26, RPL27, RPL27A, RPL28, RPL29, RPL3, RPL30, RPL31, RPL32, RPL34, RPL35, RPL35A, RPL36, RPL36A, RPL36AL, RPL37, RPL37A, RPL38, RPL39, RPL41, RPL5, RPL6, RPL7, RPL7A, RPL8, RPL9, RPLP0, RPLP1, RPLP2, RPS10, RPS11, RPS12, RPS13, RPS14, RPS15, RPS15A, RPS16, RPS17, RPS18, RPS19, RPS19BP1, RPS2, RPS20, RPS21, RPS23, RPS24, RPS25, RPS26, RPS27, RPS27A, RPS27L, RPS28, RPS29, RPS3, RPS3A, RPS4X, RPS4Y1, RPS5, RPS6, RPS7, RPS8, RPS9, RPSA, RTN1, RTRAF, S100A10, S100A16, S100B, SAP18, SARAF, SAT2, SDCBP, SEC11A, SEC61B, SEC61G, SELENOH, SELENOK, SELENOM, SELENOW, SEM1, SERF2, SF3B6, SH3BGRL3, SKP1, SLC25A3, SLC25A4, SLC25A5, SLC25A6, SLIRP, SMS, SNRPD2, SNRPE, SNRPG, SNRPN, SNU13, SNX3, SOD1, SPCS1, SPCS2, SRI, SRP14, SRP9, SRSF9, SSBP1, SSR4, SUB1, SUMO2, TAF10, TBCA, TBCB, TCEAL9, TIMM8B, TIMP1, TMA7, TMEM14C, TMEM158, TMEM219, TMEM230, TMEM258, TMSB10, TMSB4X, TOMM5, TOMM6, TOMM7, TPI1, TPT1, TRMT112, TSPO, TTYH1, TUBA1A, TUBB2A, TUBB2B, TXN, TXNDC17, TXNL4A, UBA52, UBB, UBL5, UCHL1, UFC1, UQCC2, UQCR10, UQCR11, UQCRB, UQCRFS1, UQCRH, UQCRQ, VBP1, VDAC1, VDAC2, VEGFB, VIM, WDR83OS, YBX1, YWHAQ, ZNF706, ZNHIT1

Column: 41586_2026_10877_MOESM15_ESM.xlsx-18mo_-_APM-Unnamed_70
Genes (391): AASS, ABCA1, ACAP2, ACTN2, ADGRB3, ADGRV1, AFF1, AFF4, AHCYL2, AKAP13, AKAP6, AKT3, ANGPTL4, ANK2, ANKFN1, ANKRD12, ANKRD17, ANKS1B, APC, APP, ARAP2, ARGLU1, ARHGAP26, ARHGAP5, ARHGEF12, ARHGEF3, ARID1B, ARID4B, ARIH1, ASAP1, ASH1L, ASTN1, ASXL1, ATG7, ATP13A3, ATP13A4, ATXN1, ATXN2, AUTS2, AVL9, BABAM2, BCAS3, BCL2L14, BHLHE40, BICD1, BIRC6, BMPR1A, BMPR1B, BMPR2, BPTF, BTBD9, CACHD1, CACNA1A, CADM1, CALU, CAMSAP2, CARMIL1, CBR4, CDC14B, CDH20, CDH4, CECR2, CELF2, CERS6, CHD9, CHKA, CHST11, CLASP2, CLIP1, COL4A5, COLGALT2, CPEB4, CPNE4, CRB1, CREB5, CRLF3, CRY1, CSGALNACT1, CTNNA2, CTNND2, DCLK2, DENND1A, DENND1B, DENND4A, DENND5B, DIP2B, DIP2C, DLG2, DLGAP1, DNAH14, DNM3, DOCK1, DOCK3, DOCK4, DOCK7, DPP10, DPP6, DRC2, DST, DTNA, EFNA5, EHBP1, EIF4G3, ELOVL5, ELP4, EPHA5, ERC1, ESRRG, ETV6, EVA1C, EXOC4, EXOC6B, F3, FAF1, FAM13C, FAT3, FBXL17, FBXL7, FBXO11, FGD4, FGFR1, FHIT, FMN2, FMNL2, FNBP1, FNDC3B, FNIP1, FRMD4A, FUT8, FUT9, FYN, GAB1, GAB2, GABRB1, GABRG3, GALM, GAREM1, GLG1, GLI3, GLIS3, GLUD1, GNAQ, GOLGA4, GPATCH8, GPC5, GPC6, GPHN, GPM6A, GRIP1, H2AC6, H2BC5, HAP1, HDAC4, HDAC8, HELB, HLA-E, IL1RAPL1, IL3RA, ITGA6, ITPKB, ITPR2, JAK1, JDP2, JMJD1C, KALRN, KANK1, KANSL1L, KAZN, KCNH7, KCNMA1, KIF1B, KLF12, KLF7, KMT2C, KMT2E, LDLR, LDLRAD3, LMO2, LPP, LRBA, LRIG1, LRP1B, LRRC3B, LSAMP, LTBP1, MACF1, MACROD2, MAGI1, MAGI2, MAML2, MAP4K4, MAPK10, MARK3, MAST4, MBD5, MED12L, MEGF11, MEIS2, METTL15, MFHAS1, MGA, MKLN1, MOXD1, MPPED2, MSI2, MYO10, MYO1E, N4BP2L2, NAALADL2, NALF1, NAMPT, NAV1, NAV2, NAV3, NBEA, NCAM2, NCKAP5, NCOA1, NEBL, NEDD9, NF1, NFAT5, NFATC2, NFE2L3, NFIA, NKAIN3, NLGN1, NPAS3, NR6A1, NRCAM, NRG3, NRIP1, NRXN1, NSMCE2, NTM, NUFIP2, NUMB, NUP98, OPHN1, OSBPL6, P2RY14, PAK3, PARD3, PARD3B, PBX1, PCCA, PDE10A, PDE3A, PDE4B, PDE4D, PDXDC1, PER3, PHACTR1, PHF21A, PHLPP1, PID1, PITPNC1, PLCE1, PLD5, PPP1R9A, PPP2R2B, PRDM16, PRKCA, PRKG1, PRKN, PSD3, PTK2, PTPRG, PTPRM, PTPRZ1, QKI, RAB11A, RAB3GAP2, RAB7A, RABGAP1L, RAD51B, RALGAPA2, RAPH1, RASA1, RBFOX2, RBM6, RERE, REV3L, RFX3, RFX4, RGL1, RGS20, RGS6, RGS7, RHOJ, RIC8B, RIGI, RNF130, ROBO1, ROBO2, ROCK2, RORA, RUFY3, SAMD4A, SASH1, SBF2, SDK1, SERINC5, SESN3, SETBP1, SETD5, SEZ6L, SH3PXD2B, SHISA6, SHROOM3, SIK2, SIK3, SIPA1L1, SLC1A3, SLC24A3, SLC25A18, SLC2A3, SLC35F1, SLC44A3, SLC4A4, SLC60A2, SLC8A1, SLCO1C1, SMURF2, SMYD3, SORBS1, SOX5, SOX6, SPATA13, SPDYA, SREBF2, SRGAP3, ST6GALNAC3, STAT3, STIM2, STK3, STK33, STXBP5L, SYNE2, TAB2, TANC2, TBC1D5, TCF12, TCF7L2, TENM2, TGFB2, TLE4, TMEM108, TMEM132B, TMEM132D, TMEM178B, TMTC2, TNC, TNIK, TNRC6A, TNRC6B, TPST1, TRIM44, TRIM9, TRIO, TRPS1, TSC22D1, TSC22D2, TTC28, UBE2E2, UBR1, UBR5, USP34, VAT1L, VPS13B, WDPCP, WDR49, WIF1, WWOX, WWTR1, XKR6, XRRA1, ZBTB20, ZEB1, ZFAND3, ZFHX4, ZFYVE16, ZHX2, ZHX3, ZMYND8, ZNF235, ZNF521, ZNF608, ZNF609, ZNRF3, ZSWIM6

Column: 41586_2026_10877_MOESM15_ESM.xlsx-18mo_-_APM-Unnamed_78
Genes (110): ADD3, AGT, AHCYL1, ANXA5, AP1S2, APOE, AQP4, ATP1B2, B2M, BCAN, BRINP3, C11orf96, CADM2, CD99, CDK2AP1, CEBPD, CHL1, CLU, CNN3, CPE, CPNE8, CSPG5, CYP51A1, DCLK1, DDX5, EEF1A1, EGR1, EGR2, EPB41L3, ERBB4, ERBIN, EZR, F3, FERMT2, FHL1, FOS, FXYD6, GABARAPL2, GADD45B, GFAP, GJA1, GPM6B, GPRC5B, GRID2, GSTM3, H3-3B, HMGCS1, HSD17B6, HSP90AA1, HTRA1, ID1, ID2, ID3, ID4, IER2, ITM2B, JUN, JUNB, KCND2, LAMP2, LGALS3, LHFPL6, LIX1, MARCKS, MLC1, MT-ND3, MT1X, MT2A, NCAN, NDRG2, NFKBIA, NKAIN3, NTRK2, PABPC1, PCDH9, PLPP3, PMP2, PNRC1, POU3F3, PRDX1, PTN, PTPRZ1, RAB31, REXO2, RHOBTB3, RORB, RYR3, SCD, SDC3, SEMA5A, SEPTIN2, SERPINE2, SLC1A2, SLC38A1, SLC38A2, SLC6A11, SOX9, SPARCL1, SPON1, SPTAN1, SRSF3, TMBIM6, TNIK, TPST1, UBC, WIF1, ZFP36, ZFP36L1, ZFP36L2, ZNF106

Column: 41586_2026_10877_MOESM15_ESM.xlsx-18mo_-_APM-Unnamed_86
Genes (337): ADAMTS6, ADGRL3, ANP32B, APEX1, ARID5B, ASAP1, ATAD2, BAZ2B, BCAN, BCHE, BRD7, BRINP3, BTF3, BTG1, BTG3, C11orf96, CACNA2D1, CACNB2, CADM2, CALD1, CASK, CBX3, CBX5, CCDC80, CCDC88A, CCT2, CD9, CDC42BPA, CDH10, CDH20, CENPV, CEP83, CHD7, CHD9, CKLF, CLASP2, CLIP2, CNTN1, CORO1C, CREB5, CSMD1, CSMD2, CSMD3, CTNNA3, DDR1, DDX5, DEK, DLL1, DLL3, DOCK10, DPP6, DSCAM, DSEL, DUT, EEF1A1, EEF1B2, EEF1D, EEF1G, EEF2, EGFR, EIF3E, EIF3F, EIF4A1, EIF4B, EIF4G3, ELF1, ENAH, EPC1, EPN2, ERBB4, ETV1, EXOC6, EZH2, FAM133B, FAU, FHL1, FRYL, FXYD6, GALNT13, GLCCI1, GRIA2, GRIA4, GRID2, H2AZ1, H2AZ2, H3-3A, H4C3, HDAC2, HES1, HES6, HIP1, HMGB1, HMGN1, HNRNPA1, HNRNPA3, HNRNPAB, HNRNPC, HNRNPD, HNRNPDL, HNRNPF, HNRNPH1, HNRNPK, HNRNPM, HSP90AB1, HSPA5, IGFBP2, ILF2, ITGB8, JAG1, JAM3, JMJD1C, JPT1, JUND, KCND2, KCNQ3, KDM5B, KHDRBS1, KIAA1958, KIF1B, KLF6, KLHL4, KPNA2, LAPTM4B, LDLRAD3, LHFPL3, LIMA1, LRRN1, LRRTM3, LRRTM4, LSM7, LUC7L3, LUZP2, MAMDC2, MAML2, MAP2, MAPK10, MARCKS, MARCKSL1, MEIS1, MEST, MFF, MTSS1, NACA, NAP1L1, NASP, NAV2, NCAM2, NLGN1, NLGN4X, NONO, NOVA1, NPM1, NTN1, NUCLEOLIN, NUDT1, OLIG1, PABPC1, PAFAH1B3, PARP1, PCDH10, PCDH15, PCDH17, PDE4B, PDIA3, PDIA6, PGD, PHLPP1, PIK3R1, PLEKHH2, PLPP1, PLXNC1, POLR2F, PPIA, PPIB, PPP1R14B, PRKDC, PRRC2C, PTAR1, PTMA, PTPN13, PTPRD, PTPRS, PTPRZ1, RACK1, RAN, RANBP1, RBBP4, RBM4, RBMX, RBPJ, RDX, RFTN2, RFX4, RHOBTB3, RPAIN, RPL10, RPL10A, RPL11, RPL12, RPL13, RPL13A, RPL14, RPL15, RPL17, RPL18, RPL18A, RPL19, RPL21, RPL22, RPL22L1, RPL23, RPL23A, RPL24, RPL26, RPL27, RPL27A, RPL28, RPL29, RPL3, RPL30, RPL31, RPL32, RPL34, RPL35, RPL35A, RPL36, RPL36A, RPL37, RPL37A, RPL38, RPL39, RPL4, RPL41, RPL5, RPL6, RPL7, RPL7A, RPL8, RPL9, RPLP0, RPLP1, RPLP2, RPS10, RPS11, RPS12, RPS13, RPS14, RPS15, RPS15A, RPS16, RPS17, RPS18, RPS19, RPS2, RPS20, RPS21, RPS23, RPS24, RPS25, RPS27, RPS27A, RPS27L, RPS28, RPS29, RPS3, RPS3A, RPS4X, RPS4Y1, RPS5, RPS6, RPS7, RPS8, RPS9, RPSA, RSL24D1, SCD5, SDC3, SEC11A, SEC61B, SEMA5A, SERBP1, SET, SFPQ, SH3D19, SHC3, SLBP, SLC24A3, SMARCC1, SMC3, SMC5, SMOC1, SNRPB, SNRPD1, SNRPD2, SNRPE, SNRPF, SNTG1, SOX11, SOX4, SOX9, SRRM2, SRSF10, SRSF3, SRSF6, SSR2, STMN1, SUMF1, SUMO1, SUMO2, TCF12, TCF4, TFDP2, THRAP3, TLK1, TMEM97, TPM4, TRIM24, TRIM44, TRIM9, TSPAN12, TTC3, TUBA1B, TUBB, UBA52, UBE2I, UBE2S, UST, WDR83OS, WNK3, XRCC5, XRN2, YBX1, YWHAE, ZFAND6, ZFPM2, ZNF462, ZSWIM6

Column: 41586_2026_10877_MOESM15_ESM.xlsx-18mo_-_APM-Unnamed_94
Genes (975): AAK1, AAMDC, AASS, ABCA1, ABCA8, ABCC5, ABCF1, ABHD12B, ABL1, ABLIM1, ABTB2, ACACA, ACACB, ACAP2, ACBD6, ACO2, ACTN1, ADAM12, ADAMTS3, ADAMTS9, ADAMTSL1, ADCY2, ADGRB3, ADGRL3, ADGRV1, ADNP2, ADRA1A, AEBP2, AFF3, AFF4, AGAP1, AGBL4, AGO3, AGTPBP1, AHCYL2, AHNAK, AHR, AKAP13, AKAP6, AKT3, ALK, ANGPTL1, ANK2, ANKHD1, ANKRD12, ANKRD17, ANKRD42, ANKRD6, ANKS1B, ANKUB1, AOPEP, APC2, APLP2, AQR, ARAP2, ARG2, ARHGAP12, ARHGAP18, ARHGAP26, ARHGAP31, ARHGAP32, ARHGAP35, ARHGAP42, ARHGAP5, ARHGEF10, ARHGEF12, ARHGEF26, ARHGEF3, ARID1B, ARID2, ARIH1, ARL5B, ARMH3, ASB3, ASH1L, ASIP, ASPH, ASTN2, ASXL1, ATAD2B, ATE1, ATF1, ATG10, ATG7, ATL1, ATP2B1, ATRNL1, ATXN1, ATXN2, ATXN7L1, AUTS2, AVL9, BAALC, BABAM2, BACH1, BAG3, BAZ1A, BAZ2B, BCAS3, BCKDHB, BCL2, BCL2L14, BCL6, BCLAF1, BHLHE40, BICD1, BIRC6, BMPR1B, BRAF, BRAT1, BRCA2, BRD10, BRD2, BRINP1, BTBD10, BTBD7, BTBD9, BZW2, C2CD3, CA12, CACHD1, CACNA1A, CACNA1C, CACNB2, CADM1, CADPS, CADPS2, CAMKMT, CAMTA1, CARMIL1, CCDC30, CCDC32, CCDC7, CD44, CDC14B, CDH2, CDH20, CDH4, CDHR3, CDK13, CDK17, CDKL3, CDS1, CECR2, CENATAC, CENPP, CEP350, CEP43, CERT1, CFAP100, CFAP251, CFAP92, CHD1, CHD6, CHL1, CHSY1, CHSY3, CLASP1, CLDN10, CLEC16A, CLIC4, CLIP1, CLIP2, CLOCK, CMTM4, CNNM2, CNTN1, COL1A2, COL22A1, COL27A1, COL4A5, COL8A2, CORO2B, CPEB2, CPEB3, CPEB4, CRACD, CRADD, CREB5, CRISPLD1, CRLF3, CRTC1, CRY1, CRYAB, CSMD3, CSNK1A1, CSTPP1, CTBP2, CTDSPL2, CTNNA3, CTNND1, CTNND2, CTR9, CTTNBP2NL, CUX1, CYRIA, DAAM1, DAB1, DACH1, DARS1, DCLK1, DCLK2, DDAH1, DENND1A, DENND2A, DENND2B, DENND4A, DENND5A, DGCR2, DGKB, DGKG, DGKI, DHDH, DHX9, DIP2B, DIP2C, DIPK2A, DISC1, DISP1, DLG5, DMD, DNAJB1, DNER, DNM2, DNM3, DOCK1, DOCK10, DOCK3, DOCK4, DPP6, DPYSL3, DRC2, DRC8, DST, DTHD1, DTNA, DYM, EBF1, ECE1, ECT2L, EDNRB, EFNB2, EFTUD2, EGF, EHBP1, EIF4G3, ELK3, ELK4, ELL2, ELP4, EMC1, EML6, ENOX1, ENPP2, ENTREP1, ENTREP2, EPB41L4A, EPHX1, EPS8, ERBB4, ERBIN, ERC1, ERI2, ERMP1, ERRFI1, ESRRG, ETV5, ETV6, EXOC4, EXOC6B, EXT1, EXTL3, EYA3, EYS, FADS1, FAF1, FAM135A, FAM13B, FAM171A1, FAM184B, FAM193A, FANCC, FANCI, FARS2, FAT3, FAT4, FBXL13, FBXL17, FBXL18, FBXL2, FBXL20, FBXL7, FBXW7, FBXW8, FCHSD2, FER, FGD4, FHIT, FIGN, FMN2, FMNL2, FNBP1, FNBP1L, FNDC3B, FOSB, FOXK2, FOXO3, FOXP1, FREM1, FRMD4A, FRMD5, FRMD6, FRYL, FSD1L, FTO, FUT9, FXR2, FYN, FZD3, GAB2, GABBR1, GABBR2, GABRA2, GABRB1, GABRG3, GALM, GALNT13, GALNT2, GAN, GAREM1, GARNL3, GAS7, GBF1, GCNA, GDAP1, GDF11, GLG1, GLIS3, GLS, GMDS, GNAL, GNAO1, GNG12, GNS, GOLGA8B, GPATCH2, GPC6, GPM6A, GPR137C, GPR156, GPR158, GPR19, GREB1L, GRIA1, GRIA4, GRID1, GRID2, GRIK1, GRIK4, GRIP1, GSDME, GSK3B, GSN, GSR, GTF2H1, GTF2IRD1, GYG2, H2AC6, H2BC5, HDAC8, HECTD2, HECTD4, HECW2, HELB, HFE, HIPK2, HIPK3, HIVEP3, HNRNPLL, HNRNPU, HOMER1, HOMER2, HS2ST1, HSP90AA1, HSPA1A, HSPA1B, HSPH1, ICA1L, ID4, IDNK, IFRD1, IGF2BP3, IL1RAPL1, IL3RA, ILRUN, INO80, INPP4B, INTS6, INTU, INVS, IQANK1, IQCB1, IQCN, IQSEC2, IRS2, ITGAV, ITPKB, ITPR2, ITPRID1, ITSN2, JARID2, JAZF1, JMJD1C, KALRN, KANK3, KANSL1, KAT6A, KAZN, KCNB1, KCNMA1, KCNN2, KCTD16, KDM2A, KDM4B, KIAA1328, KIAA1549L, KIAA1958, KIDINS220, KIF16B, KIF1B, KIF21A, KLF12, KLHDC2, KLHL28, KMT2E, KPNB1, KREMEN1, LAMA2, LAMB1, LAMB4, LARGE1, LDB2, LDLR, LDLRAD3, LDLRAD4, LEKR1, LGR4, LHFPL3, LHFPL6, LIFR, LMCD1, LMNA, LMTK3, LPAR1, LPP, LRBA, LRCH1, LRCH3, LRGUK, LRIG1, LRP1B, LRRC23, LRRC8D, LSAMP, LTBP1, MACROD2, MAFF, MAGI1, MAGI2, MAML2, MAN2A1, MAP2, MAP2K5, MAP3K5, MAPK1, MAPK10, MARCHF3, MARK3, MAST4, MAVS, MBD3, MBD5, MBNL1, MCC, MCCC1, MCTP1, MED12L, MED13, MED13L, MEGF11, MGA, MGAT5, MGRN1, MGST1, MID1, MKLN1, MLF1, MLLT3, MMD2, MMP16, MON2, MPDZ, MPPED2, MPRIP, MPZL1, MRNIP, MRTFA, MRTFB, MSI2, MTHFD2L, MYH14, MYO16, MYO19, MYO1E, N4BP2L1, NAALADL2, NADK2, NALCN, NALF1, NAMPT, NAP1L4, NAV1, NAV2, NAV3, NBEAL1, NCALD, NCAM2, NCKAP5, NCOA1, NCOA2, NCOA6, NDRG4, NEBL, NEDD9, NF1, NFASC, NFAT5, NFATC2, NFATC3, NFIA, NFIB, NFKBIZ, NHSL1, NIPBL, NLGN1, NLGN4Y, NLK, NMNAT2, NNMT, NOP58, NOS1AP, NOVA1, NPAS3, NR6A1, NRCAM, NRF1, NRG3, NRP2, NSMCE2, NTRK2, NTRK3, NUMB, NUP107, NUP210L, NUP58, NUP98, OGG1, OMG, OPHN1, OSBPL1A, OSBPL2, OSBPL9, OSMR, P4HA1, PACS1, PAG1, PALS1, PAN3, PAPPA2, PARD3, PARD3B, PAX3, PBX1, PBX3, PCCA, PCDH7, PCNX1, PCNX4, PCSK7, PDCD4, PDE10A, PDE1C, PDE3A, PDE4B, PDE4C, PDE4D, PDE8B, PDLIM3, PDLIM5, PDSS2, PER3, PEX5L, PFKFB3, PHACTR3, PHF14, PHF21A, PHF21B, PI4KA, PIAS2, PID1, PIK3C2A, PITPNC1, PLA2G6, PLCB1, PLCE1, PLEKHA5, PLEKHA6, PLEKHG2, PLOD2, PLS3, PLSCR4, PLXDC2, PMEL, PMEPA1, PNPLA8, POLG2, POLQ, POLR2J3, POLR3A, POU2F1, PPM1H, PPM1L, PPP1R10, PPP1R12B, PPP1R9A, PPP2R2B, PPP2R3C, PPP3R1, PPP6R3, PREX2, PRH1, PRKAA1, PRKCA, PRKCE, PRKD1, PRKG1, PRKN, PRNP, PRORP, PROX1, PRR5L, PRUNE2, PSD3, PSME4, PTBP3, PTCHD4, PTK2, PTPN13, PTPRM, PTPRT, PXK, PYGL, QKI, R3HCC1L, RAB11A, RAB11FIP3, RAB11FIP4, RAB28, RAB3GAP1, RAB3GAP2, RAB5A, RAB5B, RAB6A, RAB7A, RABGAP1L, RABGEF1, RAD18, RAD23B, RAD51B, RALGAPA1, RALGPS2, RALY, RANBP17, RANBP3L, RAP1A, RAP1B, RAPGEF2, RAPGEF6, RAPH1, RARRES1, RASAL2, RASGRF1, RBFOX1, RBM23, RBM47, RBM6, RBMS3, RBPMS, REC114, RELL1, RERE, REXO5, RFC2, RFTN1, RFX2, RFX3, RFX4, RFX7, RGS12, RGS6, RGS7, RHBDL2, RHD, RHOJ, RIC8B, RIGI, RIN2, RNF13, RNF182, RNF213, RNF217, RNF24, ROBO1, RORA, RPS6KA2, RPTOR, RRAGD, RSPO2, RSRC1, RSRP1, RTN2, RTTN, RUFY3, RYR3, S100PBP, SAMD12, SAMD4A, SAMD8, SASH1, SBF2, SCAP, SCGB2B2, SCYL2, SDC2, SDK1, SEMA4A, SEMA6D, SENP1, SERINC5, SERPINE2, SERPINE3, SETBP1, SETD5, SETX, SFI1, SFRP4, SFXN5, SGIP1, SH3BP5, SH3D19, SH3GL2, SH3PXD2B, SHISA6, SHISA9, SHLD2, SHOC2, SHROOM3, SIK2, SIK3, SIPA1L1, SIPA1L3, SKI, SLC10A1, SLC10A7, SLC24A1, SLC24A3, SLC25A17, SLC2A13, SLC30A7, SLC35F1, SLC35F4, SLC39A11, SLC39A9, SLC44A3, SLC45A2, SLC4A4, SLC4A7, SLC60A1, SLC6A1, SLC9B2, SLCO1C1, SLF2, SMARCA1, SMG1, SMG6, SMURF1, SMYD3, SNAPC3, SND1, SNTB2, SNX32, SNX9, SORBS1, SOS1, SOX5, SOX6, SP3, SPATA13, SPATA6, SPG7, SPIDR, SPIN1, SPOCK2, SPON1, SPSB2, SREK1, SSBP2, SSH2, ST3GAL3, ST6GALNAC3, ST8SIA1, STAG1, STAG3, STAT3, STK24, STK3, STK32A, STK33, STX5, STXBP5L, SUGCT, SUPT3H, SUSD6, SVIL, SWAP70, SYNM, TAB2, TANC1, TAOK1, TARBP1, TASOR, TBC1D22A, TBC1D32, TBC1D5, TBCD, TBL1XR1, TCF12, TCF4, TCF7L2, TEAD1, TECR, TENM4, TENT4A, TENT5A, TESC, TET1, TET2, TGFB2, TGFBR3, THSD4, THSD7A, TIAM1, TIPARP, TLCD1, TLE4, TLN2, TMCC1, TMEM108, TMEM150C, TMEM165, TMEM178B, TMEM184B, TMEM232, TMEM87A, TMOD3, TMPRSS9, TMTC2, TNC, TNIK, TNKS, TNPO3, TNRC18, TNRC6A, TNRC6B, TOM1L2, TPD52L1, TPST1, TRAF3, TRAPPC10, TRAPPC9, TRIM2, TRIM9, TRIO, TRPC4AP, TRPM3, TRPS1, TRRAP, TSC22D1, TSC22D2, TTC21A, TTC23, TTC28, TUBGCP4, TYW1B, UBAP1, UBE2D3, UBE2E2, UBE3A, UBR1, UBR5, ULK4, UNC5C, UNC79, USP15, USP37, USP40, USP54, USP8, UTRN, VASP, VAT1L, VCAN, VCL, VEGFC, VGLL4, VMP1, VPS13B, VPS53, VTI1A, WAC, WBP4, WDFY2, WDR12, WDR17, WDR49, WDR7, WDR70, WDR76, WDSUB1, WHRN, WIPF2, WLS, WNK1, WSCD1, WWOX, XG, XKR6, XXYLT1, YBX3, YES1, ZBTB16, ZBTB20, ZCCHC14, ZCCHC7, ZCWPW2, ZDHHC14, ZFAND3, ZFYVE26, ZIC1, ZMAT4, ZMYM2, ZMYM4, ZNF155, ZNF227, ZNF235, ZNF318, ZNF423, ZNF536, ZNF609, ZNF644, ZNF782, ZNRF2, ZNRF3, ZSWIM6, ZZEF1
